Paper: PMC5737724
Gene lists read by software from the paper's tables and supplementary files (Rummagene). Names were converted to human gene symbols, whatever the organism studied; row order is not kept.

Column: evx119.nxml--EC
Caption: belonging to 45 distinct processes and metabolic pathways represented in KEGG’s human reference maps (**table 1**)  Sequence and Structure Similarity Profile of Protein Sequences Comprising Each Enzymatic Activity Assigned to the Bona Fide (+) Data Set of Intragenomic Analogous Enzymes1AKR1C1SOD3LALBAART3ART4ART5PI4K2API4K2BIP6K1IP6K3IP6K23LIPCPNLIPPNLIPRP1PNLIPRP3LIPGPNLIPRP2LIPFPNPLA3ICT1ACOT1ACOT4ACOT7ACPPACPTACP6ACP12NT5ENT5CNT5MNT5C3ANT5C2SMPD1SMPD4ENPP7NEIL2NEIL1APEX1APEX2APLF
Genes (53): AADAC, ACOT1, ACOT2, ACOT4, ACP2, ACP3, ACP4, ACP5, ACP6, AKR1C2, APEX1, APEX2, ART1, ART3, ART4, B4GALT1, B4GALT2, BAAT, CEL, DHDH, IP6K1, IP6K3, LIPC, LIPF, LIPG, NEIL1, NEIL2, NT5C, NT5C1A, NT5C1B, NT5C3A, NT5E, NT5M, NTHL1, OGG1, PI4K2A, PI4KA, PI4KB, PNLIP, PNLIPRP1, PNLIPRP2, PNLIPRP3, PPIP5K1, PPIP5K2, PTRH1, PTRH2, SIRT6, SMPD1, SMPD2, SMPD3, SMPD4, SOD1, SOD2

Column: evx119.nxml--Cluster
Genes (40): ACOT1, ACOT4, ACOT7, ACP1, ACP3, ACP4, ACP6, AKR1C1, APEX1, APEX2, APLF, ART3, ART4, ART5, ENPP7, IP6K1, IP6K2, IP6K3, LALBA, LIPC, LIPF, LIPG, MRPL58, NEIL1, NEIL2, NT5C, NT5C2, NT5C3A, NT5E, NT5M, PI4K2A, PI4K2B, PNLIP, PNLIPRP1, PNLIPRP2, PNLIPRP3, PNPLA3, SMPD1, SMPD4, SOD3
